Paper: PMC5663396
Gene lists read by software from the paper's tables and supplementary files (Rummagene). Names were converted to human gene symbols, whatever the organism studied; row order is not kept.

Column: pone.0186879.s003.docx-0-
Caption: lines grown under normal culture conditions (basal expression) and in cells grown in OBM (**S2 Table**)  Changes in gene expression in patient-derived iPSCs and control iPSCs (KDiPSCs) induced by OBM.(DOCX)  Click here for additional data file
Genes (33): FRMD6, OTX2, WNT2B, BMP4, FOXE1, PTCH1, WNT5A, FGF9, ZIC2, WNT10A, FGFR3, IHH, WNT6, WNT3A, WNT10B, SMO, WNT2, WNT7A, WNT5B, GLI1, GLI2, BMP6, HHAT, KCTD11, GSK3B, SFRP1, SUFU, RUNX2, GLI3, WNT11, SHH, WIF1, GREM1
